Paper: PMC8975816
Gene lists read by software from the paper's tables and supplementary files (Rummagene). Names were converted to human gene symbols, whatever the organism studied; row order is not kept.

Column: 41598_2022_Article_9565.nxml--Gene
Caption: transcript levels were normalized to the four different housekeeping genes Coiled-Coil Serine Rich Protein **2**  Primer sequencesLPAR1LPAR2LPAR3CCSER2SYMPKANKRD17PUM1
Genes (7): ANKRD17 CCSER2 LPAR1 LPAR2 LPAR3 PUM1 SYMPK
